Paper: PMC5906145
Source: Rummagene, which extracts columns of genes from supplementary tables. Genes are given as human symbols even where the study used another organism, and not in the table's order.

Column: v1.xml-TABLE_2-Mediator
Genes (6): IL10, MMP9, MMP13, IL13, CCL2, IL5
